Paper: PMC5760616
Source: Rummagene, which extracts columns of genes from supplementary tables. Genes are given as human symbols even where the study used another organism, and not in the table's order.

Column: 41598_2017_18385_MOESM1_ESM.docx-3-Gene
Caption: as using MURAT for a joint analysis of both phenotypes. Analysis was performed on **1**  Supplemental Material
Genes (17): COLEC10, DKK1, ESR1, LRP4, LRP5, PTHLH, RSPO3, RUNX2, SOST, SOX6, SOX9, SP7, SPP1, TNFRSF11B, TNFSF11, WLS, WNT16
